Gene lists read by software from the paper's tables and supplementary files (Rummagene). Names were converted to human gene symbols, whatever the organism studied; row order is not kept.

Genes (17): ABCB1, ACTA2, BCL2, CDC25B, CDH1, CDH2, CDKN1A, CLDN1, CLDN4, CXCL12, CXCR4, EDN1, EGFR, ELOVL1, ERBB2, ERBB3, ERBB4
Column: marinedrugs-11-00944-s001.pdf-0-Unnamed_1
Caption: h were similar indicating that elisidepsin exerted its cytotoxic effects immediately after drug exposure (**Supplementary Table S1**)  Supplementary Materials (PDF, 908 KB)  Click here for additional data file

Paper: PMC3705381
